Paper: PMC8120244
Source: Rummagene, which extracts columns of genes from supplementary tables. Genes are given as human symbols even where the study used another organism, and not in the table's order.

Column: Table_1.XLSX-Table_S3-Table_S3_The_DSGs_of_staged_differentially_AS_in_hypothalamus
Caption: Sus scrofa reference genome by using HISAT2 with an average alignment rate of >90% (**Supplementary Table 1**)  Click here for additional data file
Genes (1522): AAGAB, ABCA5, ABCG2, ABHD14A, ABHD14B, ABI1, ABI2, ABI3BP, ABLIM1, ABLIM2, ABLIM3, ABR, ABRAXAS2, ACAP2, ACBD6, ACLY, ACOT13, ACOT8, ACSF2, ACSF3, ACSL1, ACTA1, ACTB, ACTR2, ACTR5, ACVR2A, ADAM22, ADAM23, ADAT2, ADCY6, ADCY7, ADCY8, ADCYAP1R1, ADD1, ADD3, ADGRG1, ADGRL2, ADISSP, ADK, ADM5, ADORA1, ADSS1, AFDN, AFTPH, AGAP1, AGO3, AGPAT4, AGT, AHI1, AHNAK, AIF1, AIF1L, AIFM1, AIFM3, AIMP1, AK4, AK6, AKAP6, AKAP8L, AKAP9, AKT3, ALDH7A1, ALG8, ALKBH5, ALKBH8, ALS2CL, AMDHD2, AMFR, ANAPC16, ANGEL2, ANGPT1, ANK2, ANKFN1, ANKIB1, ANKRD10, ANKRD28, ANKRD34C, ANKRD44, ANKRD65, ANLN, ANO3, AOPEP, AOX1, AP1B1, AP1G1, AP1S1, AP2M1, AP3S1, APBA2, APBB1, APC, APLP2, APOE, ARB2A, ARFGEF3, ARHGAP12, ARHGAP21, ARHGAP32, ARHGAP39, ARHGEF10L, ARHGEF11, ARHGEF12, ARHGEF2, ARHGEF28, ARHGEF4, ARHGEF40, ARHGEF7, ARHGEF9, ARID4B, ARID5B, ARL14EP, ARL6, ARMCX2, ARNT2, ARPC4, ARPP21, ARRB1, ARVCF, ASAP1, ASCC1, ASCC3, ASNSD1, ATG10, ATG5, ATL1, ATL2, ATM, ATP10A, ATP11A, ATP11C, ATP13A2, ATP1A2, ATP2A2, ATP2B1, ATP2B2, ATP2B3, ATP2C1, ATP8A1, ATP8A2, ATP8B4, ATP9A, ATXN10, ATXN2, AVP, AXIN1, BAG2, BAIAP2, BAIAP3, BAP1, BBX, BCAS1, BCAS4, BCAT1, BCOR, BCR, BDNF, BEGAIN, BEST1, BEX5, BFSP2, BICC1, BICDL1, BIN1, BIRC6, BLTP3B, BMAL2, BMPR2, BNIP2, BPNT1, BPTF, BRD10, BRD4, BRD8, BRINP3, BRSK2, BSCL2, BST2, BTBD9, BTRC, C1S, C1orf35, C1orf53, C20orf96, C2CD5, C2orf80, C6orf62, CACHD1, CACNA1A, CACNA1C, CACNA1E, CACNA1G, CACNA1H, CACNB2, CACNB3, CACNB4, CACUL1, CADM1, CADPS2, CALCRL, CALD1, CALM1, CALU, CAMK2A, CAMK2B, CAMK2D, CAMK2G, CAMK2N1, CAMKK2, CAMKV, CAMTA1, CAMTA2, CAPRIN2, CAPS2, CARD19, CARF, CARMIL1, CASK, CAST, CBL, CBR4, CBX6, CC2D2A, CCDC136, CCDC148, CCDC15, CCDC150, CCDC157, CCDC158, CCDC25, CCDC62, CCDC88A, CCDC9, CCNB1IP1, CCNL1, CCSER1, CCSER2, CD83, CD84, CDC25C, CDC42BPA, CDC42SE2, CDH13, CDH19, CDK19, CDKL5, CEBPZOS, CELF4, CELF5, CEP104, CEP170, CEP192, CEP63, CEP68, CEP78, CEPT1, CFAP54, CFLAR, CHCHD3, CHCHD6, CHD3, CHIA, CHL1, CHODL, CHORDC1, CHPF2, CHPT1, CIT, CKAP5, CLASP1, CLASP2, CLCN3, CLDN11, CLEC5A, CLIP4, CLK1, CLK4, CLOCK, CLPX, CLSTN1, CLTA, CLTC, CNDP2, CNIH1, CNKSR2, CNN1, CNNM1, CNNM2, CNOT7, CNP, CNTN2, CNTNAP2, COBLL1, COG7, COL2A1, COMMD4, COMMD6, COP1, COPG2, COQ2, CORO2B, COX6A2, COX6C, CP, CPEB2, CPEB3, CPLANE1, CPLX2, CPNE1, CPNE3, CPNE4, CPNE6, CPSF6, CPT1C, CPXM2, CRABP1, CRACD, CREB5, CRELD1, CRMP1, CSDC2, CSMD3, CSNK1D, CSNK1G3, CSPP1, CSRNP3, CST3, CSTF1, CTNNA1, CTNNA3, CTNNB1, CTNND1, CTNND2, CTSB, CTTN, CUL4B, CUL5, CXADR, CXCL12, CYB561A3, CYB561D2, CYB5B, CYBC1, CYFIP2, CYP20A1, CYTH1, CZIB, DAAM2, DAB1, DAB2IP, DARS2, DBN1, DBNDD2, DCAF1, DCAF6, DCLK1, DCLK2, DCPH1, DCTN2, DCTN6, DDHD1, DDR1, DDR2, DDX46, DDX55, DENND10, DENND1B, DENND5A, DENND6B, DEUP1, DGAT1, DGKB, DGKE, DGKH, DGKZ, DHX30, DHX38, DIAPH2, DIRAS3, DIS3L2, DLC1, DLG1, DLG2, DLG4, DLGAP1, DLGAP3, DLGAP4, DMAC2, DMD, DMTF1, DMTN, DMXL1, DMXL2, DNAAF4, DNAAF9, DNAJB2, DNAJC16, DNAJC5, DNAJC6, DNAL1, DNM1, DNM3, DNMT3A, DOCK10, DOCK4, DOCK7, DOCK9, DOP1A, DPCD, DPP10, DPY19L3, DPYSL2, DST, DTHD1, DTNA, DTNBP1, DUSP26, DVL1, DYDC1, DYNLL2, EBP, ECEL1, ECHDC1, ECHDC3, EEF2, EFCAB14, EFNA5, EIF2B2, EIF2B4, EIF3F, EIF4E3, EIF4ENIF1, EIF4G1, ELAPOR2, ELAVL4, ELF2, ELL2, ELMO1, ELMOD1, ELMOD3, ELP1, EMC2, EMC7, EMC9, EML2, ENDOV, ENOX2, ENTPD1, ENY2, EP400, EPB41, EPB41L2, EPB41L3, EPC2, EPS15L1, EPS8, ERBB4, ERBIN, ERC1, ERC2, ERMARD, ESR1, ESYT2, ETFB, ETFDH, ETNPPL, ETV7, EVL, EWSR1, EXOC6, EXOSC4, FA2H, FAABTP, FAM120B, FAM131A, FAM149B1, FAM162A, FAM174C, FAM199X, FAM53B, FAM76A, FANCL, FBLN2, FBXL2, FBXL5, FBXO16, FBXO25, FBXO30, FBXO34, FBXO41, FBXW11, FBXW7, FBXW9, FCGR1A, FCGRT, FEM1B, FGD2, FGF1, FGFR1OP2, FHL1, FHL2, FKBP8, FLNB, FLOT2, FMNL1, FMNL2, FN1, FNBP4, FOCAD, FOXN3, FRMD4A, FRMPD3, FRYL, FTO, FUS, FXR1, FXYD1, FYTTD1, G3BP1, GABARAPL1, GABBR1, GAD1, GALNT1, GALNT7, GAMT, GAPDH, GAPVD1, GAS2, GBA2, GCA, GEMIN2, GFAP, GFPT2, GFRA1, GGACT, GGT7, GIGYF2, GIPC2, GJA1, GLCCI1, GLCE, GLMN, GLRA2, GLRB, GLRX2, GNAL, GNAO1, GNAS, GNG12, GNG3, GNL3, GNPDA2, GPAM, GPATCH2L, GPCPD1, GPI, GPR162, GPR75, GPR85, GPS1, GPT2, GRAMD1B, GRAMD1C, GRAMD4, GRB10, GRB14, GRIA2, GRIA3, GRIA4, GRIN1, GRIN2B, GRIP1, GRK3, GRM1, GRM5, GRM8, GRP, GSDME, GSK3B, GSN, GSTA4, GTF2I, GULP1, HACL2, HAP1, HAPLN1, HDAC1, HDHD3, HERC1, HERC2, HFM1, HHIPL2, HIVEP2, HK3, HM13, HMBOX1, HMG20B, HMGCLL1, HMGN3, HNRNPA2B1, HNRNPH1, HNRNPLL, HNRNPM, HOOK2, HPF1, HPS3, HPS4, HSD11B1L, HSDL2, HSF1, HYCC2, IFIT2, IFITM10, IFT122, IL10RB, ILRUN, IMMT, INO80D, INO80E, INPP4A, INPP5F, INTS10, INTS2, INTS9, INTU, IQGAP1, IQSEC1, IRF7, ISG15, ISLR2, ITGA2B, ITGAE, ITGB1BP1, ITM2C, ITPKB, ITPR1, ITSN2, JADE2, JAM3, JDP2, JKAMP, KANSL1, KAT2A, KATNIP, KCNA2, KCNA6, KCNAB2, KCNAB3, KCNC2, KCNH2, KCNH7, KCNIP2, KCNIP4, KCNJ6, KCNK10, KCNMA1, KCNQ2, KCNT2, KCTD3, KDM6A, KGD4, KHNYN, KHSRP, KIAA0408, KIAA0513, KIAA0930, KIAA1217, KIAA1328, KIF20B, KIF21A, KIF21B, KIF3B, KIF4A, KIFAP3, KITLG, KLF12, KLF16, KLF6, KLHDC10, KLHDC2, KLHL13, KLHL24, KLHL32, KMT2C, KMT2E, KPNA1, KPNA6, KPTN, L3MBTL2, LACTB2, LARP7, LAT2, LCORL, LCP1, LDLRAD3, LEF1, LGALS8, LGMN, LHX8, LIAS, LIFR, LIMCH1, LIMK1, LIMK2, LIN54, LIN7A, LIPA, LMBR1, LMBRD1, LMBRD2, LMF1, LMO7, LPGAT1, LPIN1, LRCH1, LRCH3, LRIG1, LRRC28, LRRC49, LRRC4C, LRTM2, LSM14B, LSS, LTO1, LUZP1, LYRM7, LYSMD2, LZIC, LZTFL1, LZTS2, LZTS3, MACF1, MACIR, MACROD1, MACROH2A1, MAG, MAGI2, MAN2A1, MAN2A2, MAP2, MAP2K7, MAP3K10, MAP3K4, MAP4K4, MAP4K5, MAP7, MAP7D2, MAPK10, MAPK12, MAPRE2, MAPT, MARCHF1, MARCKS, MARCKSL1, MARK1, MARK3, MASP1, MAST3, MAT2A, MAX, MBNL1, MBNL2, MBP, MCAM, MCF2, MCF2L, MCF2L2, MCM7, MEAF6, MED1, MED13, MED15, MEF2C, MEF2D, MEMO1, MEST, METTL8, MEX3D, MFF, MFN1, MFSD8, MGAT5B, MGLL, MIB2, MICU3, MIF, MIGA1, MIIP, MINDY2, MIOS, MKLN1, MLIP, MLLT3, MON2, MPND, MPPED2, MPV17, MRPL27, MRPL39, MRPL4, MRPL48, MRPL55, MRTFA, MRTFB, MRTO4, MSANTD1, MSANTD2, MSH3, MSI2, MSMB, MT3, MTHFD2L, MTMR3, MTMR6, MTSS1, MTSS2, MTUS1, MTX2, MUL1, MX2, MYEF2, MYL6, MYO10, MYO16, MYO5A, MYO6, MYO9A, MYO9B, MYSM1, NAA16, NAA25, NABP2, NACAD, NADK2, NAGK, NAP1L1, NAP1L5, NAV1, NAV2, NAV3, NBR1, NCAM1, NCAM2, NCKAP1, NDFIP1, NDRG2, NDRG4, NDUFAF1, NECAB2, NEK1, NEK7, NEK9, NELL2, NEMF, NEO1, NEURL1, NEXN, NF1, NFASC, NFE2, NFE2L1, NHLRC3, NIPA2, NIPAL2, NIPAL3, NISCH, NKAIN2, NME9, NMI, NMRAL1, NMRK1, NOL4, NONO, NOVA1, NPAS3, NPTN, NR1H3, NR2F1, NRBP1, NRCAM, NREP, NRG1, NRP2, NRXN1, NSDHL, NSF, NSUN3, NT5C2, NT5DC3, NTM, NTRK2, NUB1, NUBPL, NUDT5, NUDT7, NUDT9, NUMA1, NUMB, NUP133, NUP42, NXT2, OAS2, OBI1, OCIAD1, ODF2L, OGDH, OLA1, OPA1, OPALIN, OPCML, ORC3, ORC4, OSBPL11, OSBPL1A, OSBPL6, OSBPL9, OSGEPL1, OTULINL, OVCH1, OXR1, P2RY12, P4HA2, PACRGL, PACSIN1, PAFAH1B1, PAK1, PAK3, PALLD, PALM, PALM2AKAP2, PAM, PAN3, PAQR3, PARD3, PATJ, PBDC1, PCDHGA9, PCDHGC4, PCDHGC5, PCID2, PCIF1, PCNX2, PCSK5, PCYT1B, PDE10A, PDE3B, PDE4D, PDE4DIP, PDK1, PDK3, PDLIM5, PDRG1, PDZD11, PEAK1, PEG10, PEMT, PEX1, PEX14, PEX5L, PFDN2, PFDN4, PGAP1, PGLS, PGM3, PGRMC2, PHACTR1, PHACTR2, PHB1, PHB2, PHC3, PHF21A, PHLDB1, PHLDB2, PHRF1, PI4KB, PIAS1, PIAS2, PICALM, PIGC, PIGH, PIK3AP1, PIKFYVE, PIN1, PIP4K2A, PIPOX, PITRM1, PKNOX1, PKP4, PLA2G6, PLA2R1, PLAAT3, PLAT, PLCB4, PLCE1, PLCH1, PLCH2, PLD2, PLD3, PLEC, PLEKHA1, PLEKHA5, PLEKHA6, PLEKHA7, PLP1, PLPPR3, PLXNB1, PLXNC1, PML, PNKD, PNPT1, POC1B, POLL, POLR3F, POMK, POMT1, POSTN, PPA2, PPEF1, PPFIA2, PPIH, PPOX, PPP1R11, PPP1R9A, PPP2R2A, PPP2R5C, PPP3CA, PPP3CC, PRIMA1, PRKACA, PRKACB, PRKAG2, PRKAR1B, PRKCB, PRKCE, PRKCZ, PRKD1, PRMT7, PRNP, PRPF39, PRPF40A, PRR5L, PRRT3, PRSS12, PRXL2A, PRXL2B, PSAP, PSD, PSD3, PSMD14, PSMF1, PTBP1, PTBP2, PTGDS, PTK2, PTPN3, PTPRD, PTPRE, PTPRF, PTPRN2, PTPRR, PTPRS, PTPRU, PTTG1IP, PUM2, PUS7, PWWP3B, PYGL, QKI, QTMAN, R3HDM1, R3HDM2, RAB11FIP4, RAB1B, RAB28, RAB29, RAB33A, RAB3GAP2, RAB6A, RAB7A, RAB9A, RABGAP1L, RABGGTB, RACGAP1, RAD52, RAD54L2, RALBP1, RALGAPA1, RAP1GAP, RAP1GAP2, RAPGEF1, RAPGEF4, RARS2, RASAL2, RBBP9, RBFOX2, RBL2, RBM12B, RBM26, RC3H1, RCBTB2, RCOR3, RELCH, RELL2, RELN, RERE, RETREG3, RFTN2, RGL2, RGP1, RGS10, RGS7, RGS8, RHBDD2, RHBDL2, RIC8B, RIGI, RILPL1, RIMBP2, RIMKLA, RIMS1, RIMS2, RIMS3, RIT1, RMDN1, RMDN3, RMND1, RNASEH2A, RNF112, RNF114, RNF115, RNF14, ROBO1, ROBO2, RPH3A, RPL27, RPL35, RPL9, RPP40, RPS15, RPS6KA1, RPS6KB2, RTKN, RTN4IP1, RUNDC1, RUSC1, RXRA, RYR2, RYR3, S100A1, S100A13, SACS, SAE1, SAMD11, SAR1A, SART3, SAV1, SBF1, SBF2, SCAF1, SCAF8, SCCPDH, SCG5, SCGN, SCMH1, SCN1A, SCN2A, SCN3A, SCN4B, SCN8A, SCN9A, SCRN2, SCRN3, SCYL2, SCYL3, SDR39U1, SEC16A, SEC23B, SEC24A, SEC24C, SEC61A1, SEMA4A, SEMA4D, SEPTIN11, SEPTIN8, SERAC1, SETD6, SEZ6L2, SGCD, SGCE, SGIP1, SGK2, SGK3, SH2D6, SH3BGR, SH3GL3, SH3GLB2, SH3KBP1, SHISAL1, SHMT1, SHPRH, SHTN1, SIDT2, SIN3A, SIPA1L1, SIRT2, SKAP1, SKP1, SLC10A1, SLC12A1, SLC12A5, SLC13A3, SLC14A1, SLC15A2, SLC20A2, SLC22A23, SLC24A2, SLC25A13, SLC25A21, SLC25A25, SLC25A3, SLC25A40, SLC29A1, SLC33A2, SLC37A1, SLC39A10, SLC39A5, SLC39A8, SLC41A1, SLC43A2, SLC4A10, SLC4A4, SLC4A7, SLC60A2, SLC66A2, SLC68A1, SLC6A20, SLC6A6, SLC8A1, SLC9A7, SLCO1A2, SLIT2, SLTM, SMARCA1, SMARCA2, SMARCC2, SMARCD3, SMC1A, SMG1, SMG7, SMIM17, SNAP25, SNAP91, SNCA, SNRPC, SNRPD3, SNRPN, SNTB1, SNX14, SNX17, SNX2, SNX21, SNX24, SOBP, SORBS1, SORBS2, SORCS3, SOX6, SPAG9, SPATA6L, SPATA7, SPECC1, SPEF2, SPG7, SPHK2, SPOCK2, SPOPL, SPRED1, SPTAN1, SRPK2, SRR, SRSF7, SSBP2, SSR1, ST18, ST7L, ST8SIA3, STAG2, STAR, STMN1, STMN2, STMN4, STUM, STX2, STXBP1, STYX, SUCLA2, SUGCT, SUGP2, SUMF1, SUN1, SVOP, SYNDIG1, SYNRG, SYT1, SYT7, TAC1, TAF1A, TAF1D, TAF3, TAGLN, TALDO1, TANC2, TAOK2, TAPT1, TASOR, TASOR2, TBC1D12, TBC1D19, TBC1D23, TBC1D32, TBC1D5, TBL1XR1, TCEAL1, TCERG1, TCF4, TCF7L2, TCP11L2, TENM3, TENM4, TERF1, TET1, TET2, TEX30, TF, THOC5, THRA, THRAP3, THSD7A, TIAM1, TIAM2, TIGAR, TJAP1, TK2, TLK1, TLL2, TM2D1, TMED10, TMEM131, TMEM161B, TMEM164, TMEM179, TMEM209, TMEM245, TMEM254, TMEM258, TMEM33, TMEM50B, TMEM63A, TMEM69, TMEM8B, TMEM94, TMPO, TMTC1, TMTC3, TNFRSF11B, TNIK, TNK2, TNPO2, TNPO3, TNRC6A, TNS3, TOM1L1, TOM1L2, TPCN1, TPD52, TPD52L1, TPM1, TPM3, TPPP3, TRABD, TRAF2, TRAK1, TRAPPC13, TRAPPC8, TRAPPC9, TRIM2, TRIM24, TRIP11, TRIP12, TRIQK, TRNAU1AP, TRPM2, TRPM3, TRRAP, TRUB2, TSC22D2, TSC22D3, TSGA10, TSPAN17, TSPAN33, TSPAN6, TSR1, TSR3, TTC3, TTC36, TTC39B, TTLL5, TTLL7, TUBA1B, TUBB2B, TUSC3, TUT7, TWF1, TXNDC11, TXNRD3, U2AF2, UBA1, UBAP2L, UBE3A, UBN1, UBR1, UBR3, UBR4, UBR5, UBTF, UCHL1, UCHL3, UGGT1, UGGT2, ULK4, UNC13B, UNC13C, UNC5C, UNC80, UQCC1, UQCRQ, UROS, USO1, USP15, USP16, USP24, USP25, USP4, USP54, USP6NL, USP9X, UTRN, VCAM1, VEGFB, VEZT, VLDLR, VPS13B, VPS26B, VPS39, VPS50, VRK3, WARS1, WARS2, WASF2, WDFY3, WDR13, WDR17, WDR37, WDR41, WDR47, WDR54, WDR59, WDR6, WDR73, WFS1, WHAMM, WNK1, WNT3, WRN, WWC2, XPO7, XPOT, YAP1, YES1, YIPF1, YPEL2, ZBTB20, ZBTB38, ZC2HC1A, ZC3H12B, ZC3H13, ZC3H14, ZCWPW1, ZCWPW2, ZDHHC15, ZDHHC20, ZDHHC9, ZFP30, ZFP36L1, ZFPL1, ZFR, ZFYVE16, ZFYVE27, ZFYVE9, ZMAT1, ZMIZ1, ZMYND10, ZNF106, ZNF140, ZNF148, ZNF169, ZNF239, ZNF358, ZNF385D, ZNF423, ZNF438, ZNF454, ZNF507, ZNF527, ZNF532, ZNF576, ZNF644, ZNF667, ZNF672, ZNF786, ZNF789, ZNRD2, ZSCAN20

Column: Table_1.XLSX-Table_S4-Table_S4_The_DSGs_of_staged_differentially_AS_in_pituitary
Caption: Sus scrofa reference genome by using HISAT2 with an average alignment rate of >90% (**Supplementary Table 1**)  Click here for additional data file
Genes (236): ABHD6, ABLIM1, ABLIM2, ACTB, ADD1, AHNAK, ALDH7A1, ANK2, ANKRD28, AP1G1, AP2M1, APBB1, APLP2, ARHGEF10L, ASPH, ATM, ATXN1, BAIAP3, BAZ2B, BBS4, BIRC3, BPTF, BRAF, BRD8, C14orf39, CACNA1C, CACNA1D, CACNA2D1, CALU, CAMK2B, CAPS2, CCDC15, CCDC191, CCND2, CCSER2, CD99L2, CEP350, CEP95, CFLAR, CGA, CHD8, CHGB, CLASP2, CLOCK, CLTC, CNKSR2, COL11A1, COL27A1, COPG2, CPED1, CPT1C, CTDSPL2, CYP20A1, DCDC1, DDR1, DLG1, DMAC2, DMXL1, DNAH7, DNAJC13, DNAJC24, DOCK7, DPYSL3, DST, EHBP1, ELMOD1, ENOX2, ERC2, ERMARD, ESYT2, EXT2, EYA4, FBXO6, FGFR1OP2, FOCAD, FOXP2, FRMD4A, FRMD4B, FUZ, GAPVD1, GH1, GIGYF2, GLS, GMNN, GPHN, GPR173, GSK3B, GTF2IRD1, GULP1, HAGH, HDHD2, HECTD4, HFM1, HNRNPH1, HNRNPLL, HNRNPM, KIAA0930, KLHL32, LDAF1, LIMCH1, LMO7, LRRFIP2, LTA4H, LZIC, MAP7, MAPK10, MARCHF7, MARK3, MAST4, MBNL2, MED12, MED12L, MEST, MFSD11, MGRN1, MIGA1, MINDY3, MKLN1, MRPL48, MTIF2, MYEF2, MYH14, MYO6, MYRIP, MYT1, NAA16, NEK1, NEK4, NELL2, NFE2L1, NMNAT1, NOP56, NR5A1, NRCAM, NRXN1, NT5C2, NUDT14, ODF2L, ORC4, OXR1, PAIP1, PAK3, PAM, PAPSS2, PATJ, PCBD2, PCDHAC2, PCDHB15, PCDHGA9, PCDHGC4, PCMTD2, PEG10, PELI3, PHB2, PIK3CB, PLAGL1, PLCB4, PLEKHA6, PLXNB1, PNPLA7, POMC, POSTN, PPA2, PPFIA1, PPP3CC, PRL, PTK2, PTPRK, R3HDM1, RAB27A, RABEP1, RALGAPA1, RALY, RASAL2, RBFOX2, RFX1, RGP1, RIMS1, RIMS2, RNF216, RPH3AL, RYR3, SCG2, SEC16A, SEC24A, SEC31A, SETD5, SGCE, SLC25A25, SLC4A4, SNAP91, SNCA, SORBS2, SOX5, SPOCK2, SRRM1, SRSF7, STAU1, STK10, STX16, SYBU, SYNE2, SYT7, TBC1D8, TBL1XR1, TCF25, TCF4, TENM3, TIMM29, TLN1, TMEM141, TMEM237, TMEM50B, TOM1L2, TPCN1, TPD52L1, TPM1, TRAK1, TRAPPC9, TRIQK, TRPC1, TRUB2, UBA6, UBAP2L, UBE3A, UBR5, UBTF, UGGT1, WDR17, WDR41, WDR6, YIPF2, ZNF207, ZNF239, ZNF639, ZNF644

Column: Table_1.XLSX-Table_S5-Table_S5_The_DSGs_of_staged_differentially_AS_in_ovary
Caption: Sus scrofa reference genome by using HISAT2 with an average alignment rate of >90% (**Supplementary Table 1**)  Click here for additional data file
Genes (244): ABCG2, ABI3BP, ACSF2, ACTB, ADAMTS6, ADAMTS9, ADD1, ADGRA3, ADM5, AGBL5, AHNAK, AKAP8L, AKAP9, AKR1C2, ANK2, ANO3, AOPEP, AP2M1, APLF, ARAF, ARB2A, ARFIP1, ARHGAP21, ARID5B, ARIH2, ARL15, ATF6, ATG7, ATL3, ATM, ATXN1, BLTP1, BPTF, BSCL2, BUD23, CACNA2D1, CALD1, CAPS2, CAST, CEP85L, CFLAR, CHD3, CHD8, CHLSN, CHST15, CLSTN1, CNNM2, COL1A1, COL1A2, COL3A1, COMMD6, CORO1C, CPEB2, CPSF2, CRYZ, CSNK1A1, CTNND1, CUL1, CYP19A1, CYP20A1, DAB2, DAG1, DCAF6, DLC1, DMD, DNAJC24, DNM2, DST, EEF2, EIF4G1, EMC2, ENTPD5, EPB41, EPB41L2, ETNK1, EXOC6, FAM53B, FAR1, FAT1, FBXO25, FGF12, FHL1, FKBP5, FLNA, FLNB, FRYL, FUBP3, GATA4, GFM2, GJC1, GLCCI1, GLIPR1, GLS, GSTA2, GTPBP1, HDAC1, HERPUD1, HEXB, HFM1, HIBCH, HNRNPA2B1, HSPA8, IARS2, ICA1, INSR, IPO11, IQGAP2, JMJD8, KDM6A, KIF13A, KIF21A, KIT, KLHL32, KMT2E, LAMA1, LARP4, LCORL, LHFPL2, LRCH3, LRP8, MAN2A2, MAP4K3, MAPK1IP1L, MARCKSL1, MARK1, MCTP1, MFF, MFHAS1, MGARP, MICU2, MKLN1, MLH3, MON2, MOSPD1, MRPL22, MTIF2, MYBPC3, MYH11, NAA16, NDFIP1, NDRG4, NEBL, NECAP2, NFAT5, NHLRC3, NHSL1, NIPA2, NNT, NR5A2, NT5C3A, NUDT7, NUSAP1, OBSL1, OCIAD1, ORC3, ORC4, OSBPL8, OVGP1, OXR1, PALM2AKAP2, PANK3, PAPSS2, PARD3, PCDHGC4, PCM1, PCMT1, PCMTD1, PDCD4, PDE4DIP, PEX6, PHB2, PHLDB2, PICALM, PLAAT3, PLD1, PLD3, PLGRKT, PLOD2, POSTN, PPOX, PRKG1, PRMT7, PSMB2, PWWP3B, RAB1A, RABEP1, RABGGTB, RALGPS2, RBM4, RBMS3, RCBTB2, RETREG1, RHBDD2, RNF146, ROBO2, RPRD1A, RUNX2, SANBR, SEC61G, SELENBP1, SERPINE1, SETD5, SF3B1, SH3D19, SLC12A6, SLC22A15, SLC25A36, SLK, SMARCC2, SNX14, SNX24, SPINT2, SPTAN1, SRP54, ST3GAL4, ST7L, STUB1, STX16, SUGP2, SULF1, SUPT3H, TAF1D, TBC1D15, TCTN1, TFRC, TLK1, TMEM161B, TMEM68, TMEM9B, TPM1, TPX2, TRAPPC13, UAP1, UBE2D3, UBE2E3, UBE2H, UBR2, UMAD1, WBP1L, WDR35, XBP1, XPO1, ZDHHC3, ZZEF1

Column: Table_1.XLSX-Table_S15-Table_S15_Pubertal_genes_horboring_alternative_splicing
Caption: Sus scrofa reference genome by using HISAT2 with an average alignment rate of >90% (**Supplementary Table 1**)  Click here for additional data file
Genes (36): ADM, APOE, APP, AVP, BDNF, COMT, CTNNB1, CYP19A1, DICER1, ENPP2, ESR1, ESR2, ESRRA, FMR1, FSHR, GDF9, JAK2, MIF, MSMB, NCOA1, NCOA2, NF1, NOS1, NR2C2, PGR, PPARG, RIPK2, RORC, SERPINE1, SLC6A4, STAT5A, STAT5B, STXBP1, TAC1, TACR3, TGFBR1

Column: Table_1.XLSX-Table_S16-Unnamed_1
Caption: Sus scrofa reference genome by using HISAT2 with an average alignment rate of >90% (**Supplementary Table 1**)  Click here for additional data file
Genes (31): ACTA2, ACTB, AHNAK, BTBD8, C14orf39, COL1A1, COL1A2, COL3A1, COPG2, CYP19A1, DYNLL2, FGFR1OP2, GH1, HEATR5A, LIFR, LITAF, MAGIX, ODAD2, PIK3CB, PLP1, POMC, REXO2, RMND1, RPL31, S100A1, SENP7, SORBS2, TOM1L2, TPT1, TUBB2B, YIPF5

Column: Table_1.XLSX-Table_S17-Unnamed_1
Caption: Sus scrofa reference genome by using HISAT2 with an average alignment rate of >90% (**Supplementary Table 1**)  Click here for additional data file
Genes (103): ABLIM3, ACSL6, ACTB, AHNAK, ANK1, ANKRD28, ARHGAP6, ARHGEF2, ARHGEF25, ASIC1, ATP11A, ATP5F1C, ATP8B4, AXIN1, B4GALNT3, BACH1, BCAP29, C1QTNF7, CACNA1C, CACNB2, CCDC136, CFAP52, CHST3, COL13A1, COLEC11, CRHBP, CTNND1, CYP19A1, DNM1, DRD3, DYNLL2, EIF4ENIF1, EPB41, EPB41L2, FANCA, FDPS, FRMD4A, GABRE, GBA2, GFRA1, GJC2, GULP1, IL17RB, ITGA10, ITPR1, ITSN2, KAT8, KIAA1549L, L1CAM, LAMA3, LIFR, LMO7, LYST, MKRN2OS, MLPH, MRO, NAALADL2, NEURL1, NHS, NRG2, PCM1, PDK3, PDLIM5, POMC, PRR5L, PTPRJ, PTPRO, QSER1, RAB7B, RGN, RPS3, RUSC1, RYK, SCN8A, SCRIB, SGIP1, SGK1, SHISAL1, SHMT1, SLC25A25, SLC38A11, SLC68A1, SND1, SNX7, ST14, STAG1, STYXL1, SUGP2, SUPT5H, SYNPR, SYTL1, TARBP1, TBC1D15, TCF7L2, TENM2, TLL2, TMEM266, TNS3, TOX, TTC39A, USP16, WEE2, ZNF382

Column: Table_1.XLSX-Table_S18-Unnamed_1
Caption: Sus scrofa reference genome by using HISAT2 with an average alignment rate of >90% (**Supplementary Table 1**)  Click here for additional data file
Genes (15): FUS, HNRNPA1, HNRNPA2B1, HNRNPC, HNRNPD, HNRNPH1, HNRNPK, HNRNPL, HNRNPM, HNRNPU, KHDRBS1, KHDRBS2, PCBP1, TIA1, YBX1
